Paper: PMC8819314
Gene lists read by software from the paper's tables and supplementary files (Rummagene). Names were converted to human gene symbols, whatever the organism studied; row order is not kept.

Column: EMMM-14-e13631-s001.xlsx-Source_Data_-_Fig_1B-Fig_1B_Top_25_mutated_genes_from_ten_molecular_studies_of_human_MPM_n_838_patients
Caption: Source Data for Figure 1  Click here for additional data file
Genes (20): KRAS, CDKN2B, FGFR3, CDKN2A, MTOR, BAP1, KIT, SMAD4, SETD2, RET, TP53, APC, NF2, MST1, SAV1, CSF1R, SMARCB1, MET, PIK3CA, EGFR

Column: EMMM-14-e13631-s012.xlsx-Mutation_List_fed_into_PANTHER-Figs_2H-I_List_of_the_2150_MPM_mutations_identified_in_the_86_TCGA_MPM_patients
Caption: Source Data for Figure 2  Click here for additional data file
Genes (2116): CCM2, POLE, SLC1A6, COG8, FOXQ1, TDRD6, DNMT3L, SCAMP4, ZGPAT, ZNF175, DMTF1, SYTL5, LHFPL6, ZNF780B, HBS1L, ADGRL4, WBP11, ANPEP, CD274, PEAR1, NBPF1, RSPH10B2, DCHS1, TSPAN16, PXDN, OPCML, GPRC5C, TCHHL1, MGA, POGK, POLD2, TIGD1, DYNC2I1, PCDHGB2, SOX1, TBX22, AHNAK, PCDHGB3, XKR7, EXOG, PLA2G4A, IGFALS, COBLL1, SLC45A4, GPATCH2, ADAMTSL2, SLC8A2, SLC26A5, SYT10, ASL, GOLGA6L2, UGP2, MAP3K6, CCDC120, ACSL4, FBXL7, GDF10, SNTB2, RPL35, SMARCA5, NCAPD3, H2AC7, PLXNC1, VPS54, FRRS1, CSMD3, ULBP2, KIF6, COL8A2, ZNF846, PRRT2, ASPM, TMCC2, CEP162, SLC22A1, GABRA6, MAP7D2, YWHAQ, HTT, ARNT2, CR2, ZNF397, PSD2, MAF, PLEKHM1, UGT2B4, FBXW9, NUDT6, GPC3, OOSP2, NCKAP5, PISD, COL22A1, NCKAP1L, TGFBR2, ITLN2, PCGF3, CAMKV, DACH1, FPGT-TNNI3K, DRP2, PHF20, ADAMTS9, OPLAH, SVEP1, USP18, FAT1, ZFP28, PLCXD2, NADSYN1, UBN1, FARP1, USH2A, CCDC93, DLL1, METTL25B, ASB14, ROCK1, VPS13B, LAX1, PAPOLG, FHIP2B, DENND1C, DRC12, HINFP, LRRC24, OR2A7, SLC13A4, RTKN2, CRACD, CLCNKB, SOAT1, MYLK4, GUCY2C, CCNL2, NLRP4, CATSPERD, MDN1, CPSF1, KRTAP20-3, GSX2, H1-3, FREM2, ACTL9, RAD50, NPTXR, TAF11, LENG8, SELE, RXFP2, LRRN4, RASGRF2, ARHGEF18, FNIP1, ZNF567, RPS6KA6, SCN1A, SCRIB, GC, SLC4A5, LATS1, ADAM28, EP400, CD27, OR52A1, CSTF3, ITGB7, FZD5, H2AC21, CCDC134, GTSF1, GJA3, KDM2B, ESX1, ZNF148, USP45, AGAP5, LGI3, NR4A1, DSCAM, IKBKE, JHY, DYRK1B, OSGIN2, MED6, GPR149, BTNL3, DSP, IGSF21, CCDC63, PPIL3, PRP4K, PDE1C, BNC1, MICAL1, ENOX2, EGLN1, WSCD2, LMOD2, DEPDC5, ADGRV1, AP1G1, MYT1L, ODR4, SLCO4A1, OGDHL, HAP1, INTS13, NLRP7, ABHD14A, COL26A1, SIPA1L2, KDM4B, GK5, NLRP9, NIPSNAP2, SLC37A3, PYGB, SSC5D, XRRA1, EIF4G3, SLC6A2, RIN1, IL23R, FN1, CARS2, STARD4, ZC2HC1A, ATRX, RASEF, PHLDB2, COL6A5, SETX, MYO5A, COL16A1, DERL1, CCDC88C, HSPA13, ZNF331, GREB1, APC2, ECEL1, OTUD7A, HIP1R, TMEM135, GRIA1, FNIP2, EGR4, NRG2, CIBAR2, LGALSL, CCP110, NIPAL1, TMPRSS7, BLTP2, ZNF664, WSB1, PTPRD, GPR162, TMTC2, CCDC86, FCRL3, RFC4, NAV3, BCOR, PTPRQ, ATM, FBXO38, DNLZ, DDX17, CDK11B, NDC80, HOXB1, TAPBP, OR4N4, CHRDL1, ADAMTS20, MTHFSD, ZNF536, AGO1, FAM184A, ZSCAN12, PROSER1, S1PR4, OR4K5, OR2T4, EPS15L1, SRRM5, CERCAM, TECTB, MLLT10, SORBS1, NEDD4L, KAT2B, ZNF395, GRIN3A, RGS5, SPHK1, RYR3, CDH19, TMC5, ZNF582, PCM1, CUTA, PRR18, CSF1R, PROX1, IQGAP2, CEP85, TMEM132A, PTPN4, MROH2B, WDFY3, WNT7B, TULP4, NOTCH3, ARHGAP30, PKP4, RP1, NEO1, NHERF1, NEK2, SMARCB1, SND1, GRK1, PPP1R3B, MAGEC1, YIPF7, CAPG, NLRP8, SEPTIN9, POLR2H, AWAT2, KLLN, TRPM5, OGA, WNT3, METAP1, RBP3, FRAS1, LUZP2, MRPS30, MOBP, RSPH4A, AHCYL2, DNAH14, CHI3L1, BIRC6, XPO5, GNAL, ASTN1, SLC27A2, SERINC2, GALNT11, MMP24, HNRNPH1, THEM5, CFB, FMN2, DISP1, EPHA5, CD6, PIK3CA, LAS1L, RANBP6, CRACDL, EPHA7, ENAM, LYRM1, NMNAT2, NNT, BRSK1, SMARCA4, SELP, RPS6KB1, KIF21A, PHKA1, KLHL25, SLC22A11, LYN, DLC1, NUDT1, LRFN5, STAT2, VEPH1, PLEKHG3, DHX16, ARMC10, ZNF853, UNC50, RAP1GAP2, ACTL7B, ACP7, COL6A3, CHD6, TLN1, SELENBP1, RADX, TXLNG, MINK1, LANCL2, GTF3C1, PCDH10, PABIR2, LRRIQ1, RBMXL3, BNIP5, MCM9, INSC, NUPR1, CASC3, HUNK, CD163L1, PMS2, FAM193A, SATL1, ZNF282, OR10H3, CYP4F2, ANO2, PCDHB10, RGS18, NIN, CAST, KDM3A, SCN9A, TMEM171, AQR, UBTD1, SLC1A2, MATK, FLOT1, GRIN2C, BRAF, GZMA, CCDC73, MATN4, DTWD2, FRMD6, GBP2, ZBTB45, CIRBP, DLGAP3, ARAF, SLC5A9, NAALADL2, NEURL1B, BRWD3, ATP6V0E1, KAT6B, CNOT3, DNAH10, IL1RAP, IPO9, UBAP1, STAG3, AMBRA1, KIAA0586, CNOT10, SLC25A24, NRDE2, ADAM17, SPATA13, CRYGA, ZNF226, CDCP1, SLC6A17, RALGAPA1, FAT4, KRT14, NEDD1, PPP1R15B, SLC44A4, VMA12, CHAC1, OR4C16, RDH16, TM9SF2, VASN, MAP3K4, FOXO1, ASMTL, LTBR, TTLL12, OR2T2, KRTAP6-3, HAVCR1, TRAF7, PDE10A, BRWD1, RHOXF1, TOP2A, ADAMTS4, SLC39A6, CBLL1, IFT122, NEU1, GJA8, H1-2, POU2AF3, TTL, GPR45, TMEM132C, TRIM31, ZRANB3, GREM2, GATM, NUFIP2, PEX10, ASXL3, SPN, ARHGEF12, SRRM3, FGD1, CPXM1, FRMPD3, HECTD1, LAMC2, LRATD2, CUL5, NCOA6, DNAH5, CLSTN1, NUBP2, PDCD2, OR1D2, TRAF1, AP4B1, MTTP, SPEF1, HYAL3, NFE2L1, TMEM67, RORC, TRABD2A, ESPN, LRRK2, REPIN1, RAB36, BCL2L11, DLEC1, CHST6, DNAH3, TP53, MOCOS, TSKS, CNBD1, POLR1A, ABCG8, CAPN15, SNRNP27, VWA5B1, PDYN, WDR75, PCDHA8, TRH, STING1, PKHD1, ZNF831, MAK16, ORM2, GAL3ST3, CAPRIN2, PXDNL, CLDN8, CNOT11, GRHL1, PLXNB2, NAA15, INTS4, MLXIP, ASCC3, PHTF2, UBAP2L, ACAA2, SAMD9L, LRR1, RADIL, CCND3, OR8J3, DNAH17, TRIM38, P4HA1, SREBF1, LCMT1, RANBP2, MFHAS1, KALRN, CD79B, ANK1, FAM131A, FHL2, ITGB3, STAB1, ZNF419, EFHD1, PIDD1, MYO1G, DCTN1, HRNR, AMDHD1, PADI4, CAPN3, CDH9, DNHD1, DHX38, NUDT3, TRMT1L, CHD2, SLC2A6, CST9, CARD6, SPTBN1, DDC, USP4, PCGF1, LAMA5, COX11, MGLL, SLC9A4, MYO1E, EIF4A1, RTN4RL2, KIAA1614, SETD1B, MAP3K9, CROCC, ZNF687, GLDN, PCDHGC4, PEPD, GBA3, CD2AP, TRIM10, SEMA4B, PACS1, IQCB1, DSCAML1, ESYT2, SLC12A5, PSMD8, GCN1, WDR89, DRD4, PCLO, SLC25A19, TRPM2, COQ8A, GIGYF2, WWP2, FAM53C, RAD18, PAWR, PLA2R1, PPCDC, ITGB1BP2, ALS2, UBP1, TENT5C, MCIDAS, RGS12, JPH3, SLC38A10, HAUS4, TMC3, ZNF333, TRPM7, TEX9, SVOP, SLC22A23, ADGRE2, TAB1, ZNF469, IFITM3, EML5, PM20D2, DCAF10, SOX11, FAM78B, GRIN3B, PROKR2, ATP6V1A, UTP25, CADM1, TNFRSF10B, RAD51AP2, FCHO2, USP25, CHRM5, GALNT8, MAP3K12, N4BP2L2, OR51B5, CTDP1, PROZ, TSKU, MUC16, ZFP90, SPPL2A, PKHD1L1, ARL4C, SHANK2, TRMT11, KIF13B, SNRNP70, MUC5B, NCKAP5L, ZMYND8, PP2D1, KRTAP10-7, ZKSCAN7, COA7, PCDHA1, NWD2, SYMPK, ALPK1, DOK5, RAD51, TRIM59, ARHGAP23, YTHDC2, FSBP, WHRN, BAZ2B, HK3, PDZD2, SELENON, SGK1, PPTC7, JAZF1, NPHP1, SLC25A31, DOCK7, TENM4, PPRC1, ATAD1, IL13RA1, RPTOR, PRB4, HECTD4, IMPG1, NUFIP1, PDHX, KCNQ4, TRPA1, DNAAF11, LRIT3, KLHL3, AP1M2, APMAP, TNR, LSP1, CPM, ANK2, NEU2, SBF1, PLD2, SIGLEC1, BEST1, GFRAL, GPRIN2, CNTRL, COL6A2, LYST, LACTB, MGAT5, STAT1, COQ4, NLRP14, PTN, IL11RA, SCN10A, RTN3, CCNYL1, NAP1L1, INVS, HEATR3, VPS13A, MYH9, PSMB1, COA5, A2ML1, TSC2, ATP1A4, ITGB6, TMC4, PHACTR3, GLYAT, INO80, CSMD1, LRFN1, BMP10, PEX1, AQP11, ATP9A, SMTN, LAMP3, TUBB1, PRRC2C, AXL, DIP2A, LRRC73, BCL9, UNC5B, EMC9, ODAD3, ZCCHC2, TMEM37, IPO7, NPTX1, NRP1, MMRN2, GPR137, EPN2, FREM1, PAPPA2, TRIML2, OR8H2, WASF3, KCNG2, SLC12A6, NDUFS7, LRP5, C1QBP, SLC4A3, RFX1, MAPRE1, EPHA1, ACVR1, SUGP1, LRRC75A, NPFFR2, PIWIL3, FBN1, POLRMT, HOXB6, ZNF579, KLHL8, ZNF679, CNTNAP2, ST18, LRRC7, DROSHA, SLC16A6, ATRN, CTSS, ARIH1, CNNM1, BTD, PLEKHD1, LIMCH1, SLC22A16, SGIP1, CAMK2G, SLIT1, CEP72, CHD9, UTP20, TBC1D9B, ZNF358, GXYLT2, LPAR2, MSH2, SLITRK6, DST, TDO2, BSN, VRK1, MICALL2, GABRB1, IL4R, TTN, ADPGK, SPATS2L, EFNB2, TSPYL2, ERCC3, USP10, CDH11, AKAP12, STAG2, MSH3, SLC36A3, LAMA4, OR1J1, PLCB2, CEMIP2, COL6A6, OR5F1, NMB, ANKRD35, HERC3, EIF4G2, UNC5A, KLK3, FANCI, VN1R4, THRAP3, KCNH1, GJB6, SPRTN, ZNF492, PRAM1, ABI3BP, ARID5B, SLC6A15, SERTAD2, NDST2, SP100, COL5A2, FASTKD4, MTFR1, SCNN1G, RMP64, SMCHD1, SLC7A3, ELAPOR2, KSR1, DLG5, OR10K1, LRP11, BFSP1, ITPKB, GIT1, SIK2, DDX1, CFAP58, ITGA8, ZFP36, TLN2, SLC34A3, SAE1, CLIP2, FAM149B1, VMP1, XIRP1, CAMSAP3, FCRL5, CMTM7, SPATA16, MCF2L, ELAC2, BLTP3B, IQCF2, ANKLE1, HMGXB3, DECR2, CCDC7, PCDHA7, TSC1, H4C4, PSD, RNF17, MAP2K7, MTUS2, ADGRA3, KL, ZC3H4, SDC2, LPO, KRT19, PPM1H, KYNU, FZD9, POM121L12, ITFG2, MYRF, SETD2, MSH6, ITIH1, CTDSPL, ARMC3, SPIRE2, CATSPERB, OR2M7, PPARGC1B, RASGRP1, LETMD1, SAV1, GIGYF1, SGSH, RYR2, ZNF366, RAD23B, MARS2, RARA, EEF1B2, ALX1, SCARA5, PINK1, MAP4K3, G2E3, FGFR1, RNF2, TUSC3, AARS2, NUP88, MYO16, ERICH3, PALM3, MATN3, UBASH3A, TBX3, PTPRE, MACROD2, USP7, LILRA3, FAM234A, TAS2R4, UPF1, IFT172, ELAVL2, TRMT13, NR4A2, ERV3-1, TRMT61B, HELLS, UTP4, CERS2, MORN1, GATAD2B, SFMBT2, BCAN, ABHD1, PRR30, SLC4A9, MASP1, ZFHX4, VGLL2, DSEL, GMPS, LUZP1, TRIM8, TMEM203, ANKRD55, MAU2, KANSL2, ZNF396, AKAP6, TBL1Y, KMT2A, WDR4, NOC4L, SDK1, TNK2, RIMS1, OTOP1, DOCK5, RAVER1, VPS13D, NMRK2, JAG1, TFCP2L1, FHOD3, CELA3A, KMT2C, EP300, CDC42BPG, PTPN12, OBI1, ARC, CCT2, TASOR, SEC24B, XBP1, STX1B, MUC17, MIXL1, COP1, DRC4, NEB, AUH, NFKBID, CCPG1, CDHR1, KIF4B, SBF2, DPPA4, BAAT, MAGI3, SYNE1, TSC22D1, SRRM1, NCOA7, NLE1, LRP2, SPINK5, DEDD, RB1, TRIO, DHX58, DNAJC13, ADD2, CLCN1, IL1R2, SLC25A11, COL4A5, OBSCN, VARS1, CCDC78, JAML, PTEN, NRTN, DIAPH1, SRGAP3, POLR2B, GUF1, SEC23IP, ZDHHC18, GNE, DAGLB, AGRN, CYP4X1, MTOR, SLIT3, GUCY1A1, TRIP10, PKM, LDOC1, LATS2, CMTR1, MFSD2B, CCDC185, SERPINE3, MCM3AP, SP9, PDIA4, PCDHA2, MAP3K13, COMMD8, ZNF431, EXOC3L4, BBOX1, ZNF544, COL7A1, OR8D4, ARFGEF1, CIC, PRKDC, OR52R1, H3-3B, IRAK4, KASH5, MAP2K3, FBXO47, ERBB4, RAD21, KIAA1549L, GEMIN5, LHPP, ACO2, COL4A3, CFAP70, ZSWIM6, ADAMTS18, CROT, TERF2, RASAL1, DBX1, NTRK2, CEACAM1, POLN, MRI1, ST8SIA2, LRP4, NR1H2, PRICKLE1, TMEM9B, RWDD2B, HR, C1QTNF8, ZNF740, SORCS3, CES1, TM9SF3, ZKSCAN5, TRIM66, DNMT3B, BBS1, CAPZA1, ELMO2, IFI44L, ACOT11, WT1, RNF213, FRMD1, TJP1, ALK, PARM1, LOX, SUOX, SLC29A4, SULT1E1, ESM1, ZFYVE26, SEMG2, PCDHB5, KANSL3, MCF2, TERT, RASSF9, ABCC10, PRR19, APBB2, ATP6V1G1, RNF185, SPECC1, EXTL1, OR6K2, RETREG2, ARHGAP29, FBF1, AMOTL2, NFKBIE, NCF2, USP16, MED12L, MYPN, AMOTL1, LTBP1, ACOT6, APAF1, SUGCT, NACC1, RBL2, ZBTB7A, DAPL1, GARRE1, GZMM, CPNE7, ANKRD34A, PHB1, CLNK, ZSWIM4, ROBO3, PAAF1, IL21R, PPP1R3G, TLR9, TRAF6, APEH, NKTR, CENPF, ZNF169, ST6GALNAC1, SCN2A, NPFFR1, MZF1, LMTK3, TBL3, NES, NSD1, KIF21B, GBP5, IFIT2, FOXF2, FOCAD, TEC, TIMELESS, PRR11, MBTPS2, HPS3, ADGRG5, GAS2L1, MSL2, IFIH1, NVL, FANCA, NUP155, PHRF1, GARIN1B, TMIE, TACC2, MYCBP2, SERPINE2, LCE5A, NOXO1, PGLYRP1, KIT, PRAMEF7, RNF19A, ZRANB1, FLNA, IRF4, TECTA, TSPOAP1, LMO4, PZP, FAM135B, SPANXN1, CAPN2, TAS2R40, KCNH2, BAZ2A, LVRN, AP5M1, PIK3C3, ZFC3H1, MEGF8, FYB1, SOX12, OR5L1, UBR3, MYH6, PLEKHG4B, TPPP3, SRPK2, EGR3, HIPK2, CREBBP, GSN, SF3B1, PLA1A, LOXHD1, ZNF689, PRKACG, MYO15A, HNF4G, ZNF423, PPP1R9A, BMS1, GNG7, JADE1, SLC22A14, ZNF440, SPAG17, TUFT1, FLG, VANGL2, SLC4A4, AGPAT3, TMEM94, MPHOSPH8, CHRNB4, SOS1, FNTA, TBC1D25, ESR2, TYMS, NUGGC, CANT1, ZNF638, MORF4L2, ARAP1, TULP1, CAPN14, PPP1R12A, PCDHGB1, KLHL31, GRM8, USP9X, CDC27, LRRIQ4, COL27A1, VAV2, FBLL1, SKOR2, XIRP2, SLC3A1, TENM2, CDH6, GPN1, ANHX, MRPS33, MKS1, INSM1, ID4, LRP1, EHF, ACTN4, CRTAP, KIAA0319, PSG7, KIAA1549, SFXN4, PCDHGA11, STIL, CD5, RNASET2, PFKFB4, KRAS, PRF1, GCNT4, KCNQ3, MED12, SLC17A5, TTC14, SLC25A36, AXDND1, DOCK2, SGO1, HGSNAT, SEC23A, FEZF1, WDR35, MTHFD2, KRT4, ZNF804A, GON4L, MAPK13, PKN1, AXIN2, EDIL3, BPNT2, EMC10, LRRC63, EEA1, ZNF18, DMC1, SIGLEC10, BLNK, CHST11, DOCK6, RNF139, RMDN1, ZNF541, ZFHX3, VPS13C, SERPINB12, SPIRE1, GTF2F1, OR13C8, DUSP22, GPRC5D, PRRG3, GPATCH8, NXT2, COBL, OR5AK2, PLEKHG1, ELF5, KCNQ2, PAX5, ZNF490, GNAS, TMEM229A, PTH2R, SCN11A, ADGRB1, AUNIP, UBE2O, ASCL4, DISC1, ARID2, RNF214, REEP4, ACTL6B, FBL, SLC3A2, GRIN1, ADGRE1, NUDT21, ABCC8, RIPK3, CHFR, PCSK2, H1-4, CFHR5, CSPG4, SH3RF2, ATG14, OR4C15, BTNL8, GDA, GALNT2, EZH2, HEPH, PPP1R13B, OCA2, GPER1, PTOV1, ZBTB22, MMP20, EDRF1, AKAP8, H3C7, FSIP2, TBX2, ARAP2, USP24, CLIC5, SKIL, PRDM1, GCK, OR5W2, HOOK2, NCOR1, TET1, REV3L, VWA3B, GOLGB1, PRKCA, AFF1, GLI3, FBN2, BAP1, IRF2BP1, PWWP3B, RTKN, PCDHB16, NDUFA10, RAB3D, DAAM1, MUC2, ZNF521, EXOC3L1, FGL2, TRERF1, SNX32, GRM7, KMT2E, INPP4B, TRPM4, EEIG1, BRIP1, IQSEC1, RBM47, PLEKHG4, OR6C76, TEX15, SNRPA1, GLUD2, OR5D14, SPATA31D1, PTPRU, HERC1, ACSM3, MSRA, ADM, SHROOM2, FGFR3, ZNF629, COG7, SPTBN5, SCFD1, POLR2G, CACNA2D2, GTF2IRD2, CNTNAP4, HDLBP, PPA1, MAP2K2, KCNV2, MYO10, SMCR8, MYBL1, PIPOX, ADAT3, GRM5, TLE4, PRG4, TRPC4, TMEM169, DAAM2, ENTREP3, EIPR1, S100A9, WDR55, EPHA3, SET, CUZD1, MIEF2, POLR3G, NCKIPSD, NPR1, TEDC2, PLXNA1, MTMR3, PIP5KL1, HNRNPR, OR5M3, STK35, FGB, ZNF569, SETDB1, CTCF, SUCLA2, SPTBN4, SMURF1, GUCY1A2, LYPD3, MXRA5, HTRA2, HMCN1, TMED2, PCDHA12, EXT2, KCTD12, ARHGAP32, ELP1, FANK1, ARHGAP26, SYNJ1, DCAF4, TAS1R2, FBXL12, KDM6A, COL4A2, PLAGL1, CPNE5, BTN1A1, GPATCH3, TXNIP, AJUBA, FLRT2, CFAP69, ABI2, SNRNP200, ZNF408, PLEKHA6, TRPC1, USP8, ITGA1, SF3B3, PPIAL4G, CACNA1B, WDR59, CELSR2, GPD2, KLC1, ASH1L, DLG4, FAM110D, TRIM28, MRPL47, S1PR3, ZC3H7A, KCNC1, MTFP1, ZBBX, THADA, CCDC66, HIC1, ADAM9, CFAP157, ETAA1, CCDC30, ELFN2, SLC22A17, HSPA1A, SASS6, FRY, DLGAP2, PSME4, KRT36, LRBA, ZNF737, FTSJ3, EPPK1, PLEKHB1, HK1, OR4D6, STAB2, SALL4, GPR88, KHK, ZBTB20, RAI14, NRK, RAB11B, IL17REL, NEIL3, MDC1, VCAN, HELZ, GIPC3, CPNE1, TMPRSS3, PPP6R1, GPR32, PDIA5, RGPD3, GK2, HTR2C, PLAT, ABLIM3, DNMT3A, KCNH3, MCF2L2, PRR23B, SCAMP3, NEXMIF, SFTPA2, NCSTN, TOMM40L, EIF2A, FBRSL1, DAG1, HAPLN1, COL19A1, GJB4, ALKAL1, MYO7B, ATR, NFKBIA, GPX8, SV2C, MAPK8, H4C9, PCDHB7, SLC15A4, LRP1B, ZNF354B, TRIM72, PEX5, PKP3, NISCH, KCNE5, PNP, GNPNAT1, ADAMTS13, ZNF225, SCARF2, DIS3L2, KCNMA1, PRDM14, CTTNBP2, TCHH, TMEM138, OXA1L, VAV3, CAPN5, ZNF608, DENND4B, SPOPL, FERMT2, GAS2L3, PLCZ1, MAN1C1, INPPL1, LPIN1, PAPLN, ZNF177, SLC6A5, NPAP1, RELN, KHNYN, FES, PCSK1, KIF26A, MACF1, FAM111B, MAPK4, KRT34, MUC4, ADSS2, UPK3B, PHLPP2, PLEKHG5, AKT3, NRAS, COL24A1, ROS1, SYTL1, VPS41, SPTAN1, CHRNA2, SLC22A12, NOP2, AK2, CHD5, THEMIS, KIF3A, TMEM80, OPRPN, KERA, MYD88, XPOT, TBX21, FCGRT, OR8G1, NIPBL, DNALI1, ST8SIA4, PGS1, CIMAP2, ANKRD36, F11R, BIVM-ERCC5, FCHO1, NPR3, MAPKBP1, PER3, SLAIN2, EFR3A, DGUOK, SREK1IP1, WDTC1, GIP, GALNT14, OR2C3, NALCN, MAGI1, ZNF835, MYH7, SLC12A1, EPHB4, GNAT1, SHROOM1, CASR, NF2, CLINT1, SNX16, SEM1, TPMT, FBLN1, MYO1D, MYB, NEMP2, FYRD1, OCM2, ANKS6, ARID1A, FLT4, ABCC9, HDAC1, FLCN, MMP25, MYO18B, NSF, TTC6, SGF29, ZNF597, ANO1, MAFG, ATP13A1, LIM2, SLC39A11, ARFGEF2, PLOD3, LGALS3BP, DYNLT2, LRTM3, ZNF724, ZSCAN21, SH2B3, BRD7, MYC, ANAPC7, KIDINS220, DMD, RGL2, MMP2, PLEKHH1, LAIR1, SPEM2, DLX2, TAF1A, PDLIM7, SLC10A5, ANKRD30A, ZAN, DCDC1, TESK2, JPH1, LRRC55, SDHD, PHYHIP, PRR14, RIMBP2, SPHKAP, MPEG1, COQ10A, DNAH6, FZD7, ARHGEF10, PPP2R2C, NPHP3, ZZZ3, B3GALT4, ACSM4, MUC1, SIGIRR, PPM1F, TPPP, VNN1, GANAB, HMBOX1, SNX19, COPB2, NRAP, FRMD4A, PLPPR3, LPIN2, ZNF639, OXGR1, MAP3K3, IL1RAPL2, SPTA1, H2BC9, SULT1A1, OR3A2, LASP1, HNRNPUL1, RANBP3L, FLNC, RPL10A, RELL2, NCAN, CNTN5, ZNF99, MROH8, KCNJ15, NOX1, ARHGEF40, FBP2, TLL2, SSU72, UBE3D, ERG, NBEAL2, ITIH6, CR1, ANKRD11, STKLD1, SLC22A3, CUBN, P4HA3, H2AC8, AVPR2, TNRC18, ATP8B4, ARHGAP35, SVOPL, KLHL38, ATP6V1H, MEP1B, JARID2, CDK14, OGFOD1, FBH1, ANKRD27, CD33, CACTIN, RAB1B, ANKRD30BL, SLC9A1, TGM3, ACRBP, VAPB, KDM5C, RETREG1, RIPOR1, F5, MROH1, LHFPL4, RPS6, MELTF, OR52K2, PCDHGA9, GLI1, EBF2, PRPH, CHAC2, KMT2B, POGLUT1, ACER3, EPHB2, COASY, TRANK1, BMP15, SEPTIN5, GEM, RPS6KB2, DYNC1H1, CD200R1L, ATF1, PSMB5, CAD, OFD1, ADNP2, ALPK3, GRM1, WDR91, WNT1, ZNF628, STAMBPL1, ZNF304, KIF5C, SUPT20H, SOWAHA, EHHADH, AWAT1, COL28A1, PRUNE2, TBCD, TNIK, CDKN2C, OTUD7B, CYP2S1, PRRG4, FAM171A2, FMNL2, SERINC5, ZNF23, PCARE, TCIM, CHD8, GRM6, APOA1, SETD5, ALDH9A1, PDZRN3, MSH4, GINS3, SLC44A2, VRTN, VPS11, ITGBL1, RRP1, SURF1, ATF7, AMELY, MFSD8, DPYSL5, LDB1, ROBO2, ELF4, DTWD1, PRRG1, IQSEC2, EMC2, PARD6A, CCT5, TNC, DCLRE1B, GRIK3, SHD, GCM1, GSTM5, KDM4E, NSUN2, RAB19, POLR2A, STC1, KPTN, HNRNPAB, CSNK1A1L, ABCF2, B4GALNT3, AQP12B, TPP1, GABRA1, GSG1, FGD6, CLCA1, CDH8, ITCH, ACOT12, LZTS1, AGBL2, AP3B2, TTK, PTCH1, SLC25A37, OR8H3, FUT4, ZSCAN23, SYTL4, SLCO5A1, ABCF1, ALOX15B, AP4E1, PBRM1, CXCR1, DPYSL2, LONRF2, BMP1, MBIP, MYBL2, FBN3, ARHGEF2, ACAP1, GRIN2B, TNS1, EXOC8, RPRD2, VWF, TSNARE1, UCHL5, ANKRD50, SLCO1A2, KCNU1, MID2, EIF4G1, VEZT, GAA, ANKRD18A, DDR1, MYO9B, ZC3H12B, GFAP, LY6G6C, RAI1, HCRTR2, PALM2AKAP2, TAC1, AFAP1L1, CRIM1, PDE4A, DDX54, PTPN14, BEND7, IFT140, SIK3, SERPINA9, HCN3, RIPOR3, SORCS1, PRPF8, ABCB4, MMP8, PGPEP1, MGME1, RSRC2, ANKRD26

Column: EMMM-14-e13631-s002.xlsx-Source_Data_-_Fig_3H_part_A-Unnamed_2
Caption: Source Data for Figure 3  Click here for additional data file
Genes (7): KRAS, NF2, TP53, TERT, LATS2, KMT2D, BAP1
